Source: Rummagene, which extracts columns of genes from supplementary tables. Genes are given as human symbols even where the study used another organism, and not in the table's order.

Genes (6): ALDH1A1, APP, NONO, PSPC1, PTPRC, SFPQ
Column: KRNB_21_2332855.nxml-Table_1-DBHS_family_protein

Paper: PMC10984136
